Paper: PMC9420432
Gene lists read by software from the paper's tables and supplementary files (Rummagene). Names were converted to human gene symbols, whatever the organism studied; row order is not kept.

Column: main.nxml--A
Caption: PDB structures for all domains of PRRs in humanhumans and mousemice are providedlisted in **Table 1**  List of known PDB structures (A) for all domain of 10 TLRs in Human and Ectodomain of 13 TLRs in Mouse. No structure is available for transmembrane and cytoplasmic domain of any TLRs in Mouse. (B) for specific domain of other PRRs. “_” represent the data are not availableTLRsTLR1TLR2TLR3TLR4TLR5TLR6TLR7TLR8TLR9TLR10TLR11TLR12TLR13
Genes (10): TLR1, TLR10, TLR2, TLR3, TLR4, TLR5, TLR6, TLR7, TLR8, TLR9
